Paper: PMC4437469
Source: Rummagene, which extracts columns of genes from supplementary tables. Genes are given as human symbols even where the study used another organism, and not in the table's order.

Column: mmc1.pdf-1-Unnamed_0; mmc5.pdf-11-Unnamed_0
Caption: Document S1. Figures S1–S8 and Tables S4 and S5
Genes (16): ADIPOQ DACH1 DMRT3 FEZF2 GAPDH GTF3A LIX1 MECOM MMRN1 NANOG NR2F1 PLAGL1 POU5F1 RSPO3 TMEM255A ZBTB16

Column: mmc1.pdf-2-Unnamed_0; mmc5.pdf-12-Unnamed_0
Caption: Document S1. Figures S1–S8 and Tables S4 and S5
Genes (11): CD44 CDH1 CDH2 RUNX2 SNAI1 SNAI2 SOX8 SOX9 ST8SIA2 ST8SIA4 TWIST1
